Gene lists read by software from the paper's tables and supplementary files (Rummagene). Names were converted to human gene symbols, whatever the organism studied; row order is not kept.

Genes (25): ADAR, CSTF2T, DGCR8, DHX9, DICER1, ELAVL1, EWSR1, FMR1, FUS, HNRNPA1, HNRNPA2B1, HNRNPC, HNRNPK, HNRNPM, IGF2BP2, MOV10, MSI1, QKI, RBFOX2, RBM10, SRSF1, TAF15, TARDBP, U2AF2, UPF1
Column: 40364_2020_187_MOESM4_ESM.xlsx-LncRNA-protein-Table_S6A_LncRNAs_associated_protein_identified_in_ENCORI_database
Caption: v3.0 [31] and identified networks of the seven lncRNAs may interacted with (Additional file **4**)  Additional file 4 Table S6A. LncRNAs associated protein identified in ENCORI database. Table S6B. LncRNAs associated miRNAs identified in ENCORI database

Paper: PMC7047379
